Paper: PMC9131431
Source: Rummagene, which extracts columns of genes from supplementary tables. Genes are given as human symbols even where the study used another organism, and not in the table's order.

Column: ADVS-9-2105530-s003.xlsx-Epithelial-Gene
Caption: highly expressed levels of signature genes in corresponding cell types (Figure 1E and Table **S2**)  Supplemental Video 2  Click here for additional data file
Genes (355): LY6E, TFAP2A, SLC4A4, CREB3L1, MBOAT2, PI15, AR, BACE2, ERBB3, SEZ6L2, FTH1, NPC2, XBP1, KRT14, BNIP3, SEC11C, MUC1, PLPP5, CDKN1C, TMEM54, AZGP1, TMEM45B, C19orf33, C1orf116, EPHA2, CLDN1, SOD2, FOLH1, MT1F, KLK4, ANPEP, CITED4, ERGIC1, NTN4, CFB, TBX3, HEBP2, SDC4, SORD, CTSD, LCN2, ASS1, MT1H, GADD45G, DEFB1, SAA2, SHROOM1, GRB7, GSTA1, LAMB3, PRDX4, MT1G, CP, SOX4, HSD17B4, MUC20, MME, CXCL17, MT1X, ATF3, ALDH1A3, CXCL1, NECTIN4, GOLM1, REXO2, NCAPD3, ODC1, TSPAN8, DCXR, HBA2, DDT, FAM3D, ADIRF, MGST1, THSD4, NME4, CYB5A, CYP4B1, SLC15A2, PHLDA2, TMPRSS2, NKX3-1, ADM, GMPR, CXCL2, ACP3, ZNF761, TMC5, F3, TSPAN6, ITGB8, ANO7, KRT17, PHLDA3, LGALS3, TMEM141, HOMER2, WEE1, TFF3, CLDN4, EFNA1, TCEA3, MARCKSL1, SELENOP, MB, MUC4, SOX9, ALOX15B, KRT23, PHGDH, TUSC3, KRT18, CCND1, PMEPA1, SERPINA3, PRSS22, GABRP, TNFRSF12A, ERRFI1, SFN, SLC12A2, COXFA4L3, PI3, S100A14, ARG2, NUPR1, LRATD1, SLC40A1, SCGB3A1, KLK2, CERS4, KIF5C, ACSL3, HBEGF, SPOCK1, DMXL1, PPP3CA, EGR1, H1-2, MT1E, MCCC2, SLC30A4, PTPRF, CPE, RNF39, FHL2, WFDC2, ZFP36L1, CLDN3, TRIM29, AVPI1, ALCAM, BCAS1, UPK3A, SERPINB5, TRAF4, SDC1, BMPR1B, NFIX, FOXQ1, LXN, SLC39A6, TPD52, CRABP2, SMIM14, KRT7, P4HB, PRAC1, BASP1, PLPP1, CXADR, USP54, NCOA7, H2AC6, FAAH, PLA2G2A, PPP1R1B, LMO7, TFCP2L1, FAM3B, MAOA, SEMA3C, SMIM22, PEBP4, GRN, MYBPC1, PLPP2, GMNN, CYB561, GLMP, CD24, PERP, SLPI, MPZL2, ABCC4, PDLIM5, GPT2, PDLIM4, ZNF532, SLC44A4, SLC45A3, PAK1IP1, MT2A, AGR2, FXYD3, DHCR24, TACSTD2, CRACR2B, VSIG2, RAB25, MAL2, SAA1, S100A16, GREB1, IER3, KRTCAP3, PIGR, POTEM, SCNN1A, EHF, OLFM4, ARFGEF3, MMP7, AQP3, IRF6, KRT19, RBM47, TXN, ELAPOR1, ANXA3, PDE8B, EPCAM, PSCA, CRYAB, CYP3A5, IDH1, RASD1, LRRC26, IER2, SYT7, KRT5, IRX3, STEAP4, TRPM4, ANGPTL4, RNASE4, RHOV, S100A2, NRARP, SPINT1, FASN, MDK, MSMB, KLK3, GDF15, KRT15, DSP, MUC3A, KLK11, SPINT2, RDH11, RND3, LGMN, GPX2, FOXA1, ATP2C1, GALNT7, H1-0, DPP4, LRRC75A, NEDD4L, TSPAN1, KCNK1, ANKH, HOXB13, SCUBE2, TFF1, TMEM238, LTF, HES1, AP1M2, TNFSF10, KRT8, TRIB1, NPY, SPDEF, STEAP1, KRT16, PRSS8, NAAA, TMEM265, RAB3B, KLF5, ELF3, HMGCS2, CYP27A1, ATP1B1, LYPD3, PGM3, VEGFA, PITX1, MT1M, ZNF827, ZG16B, GPRC5A, ABHD2, SCGB1A1, NEFH, RAB11FIP1, CCK, H2AJ, TM7SF2, ID1, IFI6, TSPAN13, TNNC2, HGD, CREB3L4, RARRES1, KRT13, SHROOM3, STEAP2, CKB, PTGR1, RHPN2, ENTPD5, PDZK1IP1, SLC14A1, SMS, CSTB, RAMP1, DBI, CDH1, DMKN, MAFF, ITPKC, SERPINB3, S100P, MESP1, DHRS7, PRRG4, DSG2, ASRGL1, SERINC2, RASEF, MLPH, TNFAIP2, SLC26A4, ELK4, PRR15L, FLRT3, ANXA2, CLDN7, TRPV6, CRYM

Column: ADVS-9-2105530-s003.xlsx-Endothelial-Gene
Caption: highly expressed levels of signature genes in corresponding cell types (Figure 1E and Table **S2**)  Supplemental Video 2  Click here for additional data file
Genes (274): FAM107A, COL15A1, SELE, NUAK1, CNKSR3, JAM2, COL4A1, IL3RA, EGR1, DIPK2B, IGFBP4, VCAM1, LHFPL6, SPARC, NRN1, CYTL1, MYCT1, CD74, ICAM1, YPEL2, CD200, EGFL7, CLU, ETS2, KCTD12, NHERF2, FSCN1, TIMP2, CCL23, ADAMTS6, LMCD1, EMP1, HBEGF, EMCN, NRP2, RBP7, WARS1, EDNRB, PCDH17, SOX18, MGP, IFI27, LCN10, KCNN3, LIPA, VWA1, CDH5, CCDC3, ABCG2, SPARCL1, GPM6A, ID1, PIK3R3, CD93, ID3, TFPI, TNFRSF10D, DLC1, DUSP5, TM4SF18, TGFBR3, LIFR, DUSP6, FNIP2, CLDN5, IFI6, RND1, LRRC32, ADM5, INHBB, CTHRC1, TM4SF1, ANGPT2, PRSS23, UPP1, GATA2, LEPR, HEG1, ARC, MX1, S100A6, ABL2, PLPP3, PDGFB, RNF144B, CFAP20, TLR4, ICAM2, TCIM, RAMP2, RECQL, C7, AQP1, IGFBP5, A2M, PDLIM1, ROBO1, MMP2, ADCY4, C1orf54, VEGFC, RGS16, CAV1, HLA-DMA, IFI44L, ADGRF5, NES, LRATD1, VIM, IGFBP3, PNP, THSD7A, TAMALIN, ADAMTS9, TCF4, CALCRL, SOX17, SPRY1, CCN2, MMRN2, PLLP, VWF, NCOA7, ITPKC, HS3ST1, PMP22, PODXL, FBLN2, PTPRB, INSR, PDGFD, MYC, EFNA1, S1PR1, TSPAN2, STC1, MLKL, ZFP36L1, CAVIN3, SLC2A3, CCN3, HYAL2, GRN, EFNB2, GNG11, TIE1, TGM2, NNMT, SERPINE1, APOLD1, CX3CL1, MARCKSL1, RBP5, SELP, S100A16, MAST4, ANXA2, PALM2AKAP2, ZNF385D, CTSL, CXCL12, FAM43A, CCN1, TMEM88, EGR3, KLF2, MEIS2, CD34, MCAM, CFH, ELN, PLPP1, ADAMTS4, PCSK5, PDLIM5, SLCO2A1, COX7A1, FXYD6, MMRN1, SPRY4, RNASE1, CSF3, CYYR1, HLA-DRB1, ESAM, LCN6, ESM1, FMO2, SGK1, ZNF503, TIMP3, ENG, TSPAN13, NPR3, GSN, FAM167B, GIMAP7, PLA1A, MGLL, SOX4, MALL, MECOM, TNFRSF6B, GGT5, LDB2, AKR1C3, CEACAM1, IL33, ENPP2, EDN1, DDIT4, PPP3CA, FAM110D, FLT1, LDLR, PECAM1, STAB1, FOXC1, LTBP4, ADGRL4, ARL15, ECSCR, SOCS3, THBD, PLVAP, GBP4, PDK4, SNCG, RAMP3, OLFM1, CLEC14A, ERG, SNAI1, ABI3BP, POSTN, LAMA4, DLL4, F8, TNFSF10, HLA-DRB5, IGFBP7, SOX7, HES1, ACKR1, RCAN1, AKAP12, SULF1, ADAMTS1, DAB2, SERPINE2, CCL2, CAVIN2, NET1, CXCL2, ICAM4, KDR, C2CD4B, BTNL9, PLAT, TSPAN7, DST, CTSC, INMT, MSX1, PLK2, HSPG2, FN1, GJA1, SEMA3G, FBLN5, COL4A2, DEPP1, CCL14, HEY1

Column: ADVS-9-2105530-s003.xlsx-Macrophage-Gene
Caption: highly expressed levels of signature genes in corresponding cell types (Figure 1E and Table **S2**)  Supplemental Video 2  Click here for additional data file
Genes (264): CXCL8, CPM, RIPK2, CD14, CXCL2, CFD, ADAP2, APOC2, CALHM6, CCRL2, TENT5A, ABCA1, VSIG4, C3, TMEM176A, EPB41L2, ITGAX, COXFA4L3, SIGLEC10, HCK, BASP1, PKIB, LCP2, AIF1, APOC1, SPP1, MMP9, ITGB2, FBP1, CLEC4E, NPL, CD300A, ADA2, P2RY13, BCAT1, PLTP, CAPG, JAML, LY86, ADGRE2, CD83, SERPINB1, CEBPA, LST1, MT1A, PLA2G7, CHI3L1, CD37, C1QA, C1QB, PLIN2, HLA-DPB1, RAB31, CPVL, LILRB2, CTSZ, SLC11A1, PLAU, SLAMF8, SERPINB9, MSR1, LAPTM5, HLA-DQA2, SDS, RGS2, CXCL10, VMO1, HLA-DMB, VCAN, C1QC, KCTD12, OTUD1, PLD3, CD68, SOD2, MNDA, NCF2, CHMP1B, LSP1, APOE, MPEG1, FCGR3A, HLA-DQB1, RAP2B, POLR1F, CXCL16, UPP1, CCR1, PPIF, PLEK, LGALS1, HLA-DPA1, GM2A, UCP2, HLA-DMA, ACP5, IL1B, MS4A7, IL1RN, MT1M, RNASE6, IFI30, FTL, ATF7IP2, CYP27A1, PILRA, CSF2RA, CCL17, AKR1B1, FCER1G, CLEC4A, CD74, TIMP1, CCL4L2, LIPA, PLXNC1, TYROBP, CCL20, FGL2, PLXDC2, FOLR2, SERPINA1, RASSF4, CXCL3, EREG, GPR183, PLAUR, G0S2, S100A9, GRN, PTPRE, CHIT1, KYNU, MRC1, MAFB, NR4A3, SLC7A7, TNFAIP3, CCL3L1, CHML, IL10, LHFPL2, PLBD1, HLA-DRB5, FPR1, RBM47, BAG3, DNAJA4, TREM2, CTSL, IL18, F13A1, CD163, NCF1, INSIG1, TYMP, IRF8, IL1A, SPI1, TIMP2, LYZ, ZNF331, SLC16A3, SNX10, CSTB, CD1C, CTSD, HLA-DRA, HMOX1, FCGR2B, MS4A6A, CTSB, NPC2, FCN1, FABP5, CD84, CSF1R, MT1G, CYBB, IER5, LY96, ANKRD22, LGALS2, TMEM176B, GPNMB, LAIR1, CSTA, TLR4, TKT, IER3, FGR, TFEC, LRRC25, CCL3, GAPT, GK, S100A8, CD36, HAVCR2, AREG, FCGR2A, CD86, GPR34, RGS1, TGFBI, B3GNT5, OGFRL1, HMGA1, CTSS, MS4A4A, PHACTR1, RAB32, LILRB4, SNAI1, SLC8A1, VEGFA, CD1E, MCEMP1, OSM, HLA-DRB1, NLRP3, SLC15A3, SGK1, RETN, STAB1, NINJ1, CLEC7A, FTH1, PSAP, OLR1, CFP, TNFSF13B, COTL1, SLC40A1, CTSC, NR4A2, HSPA6, CA2, GLIPR1, DAB2, S100A12, BCL2A1, ADAMDEC1, FPR3, ALOX5AP, AXL, EMP3, C5AR1, SLCO2B1, HLA-DQA1, C3AR1, PLAC8, FCER1A, CLEC10A, SLC1A3, PLD4, CCL18, MT2A, IGSF6, LGMN, MT1H, C1orf162, FCGR1A, PTGS2

Column: ADVS-9-2105530-s003.xlsx-T-Gene
Caption: highly expressed levels of signature genes in corresponding cell types (Figure 1E and Table **S2**)  Supplemental Video 2  Click here for additional data file
Genes (86): GPR171, LSP1, CRTAM, GATA3, CD40LG, IL7R, PRF1, CD2, PRDM1, CITED2, CD52, IL32, ARL4C, GNLY, DNAJB4, CD27, ZNF331, CD69, OASL, IFNG, PMAIP1, RGS2, CD8A, GIMAP7, GPR65, XCL1, GZMK, GPR183, CTSW, CXCR4, HSPA6, TAGAP, S100A4, PTTG1, KLF6, BATF, TNFAIP3, CD37, NCOR2, KLRC1, RGS1, HMGB2, ICOS, GLIPR1, CTLA4, XCL2, GZMH, KLRD1, MAF, CD7, CXCL13, RUNX3, RGCC, DUSP4, TNF, UCP2, KLRC3, CST7, CD8B, EMP3, LTB, KLRB1, TNFRSF18, GZMA, ZFAND2A, TNFSF9, HCST, TNFRSF4, NKG7, CCL5, CLIC3, GZMB, DUSP2, CCR7, TIGIT, CD84, CCL4, TNFRSF9, TNFSF14, BIRC3, CRIP1, CXCR6, DOK2, JAML, CCL4L2, HOPX

Column: ADVS-9-2105530-s003.xlsx-Fibroblasts-Gene
Caption: highly expressed levels of signature genes in corresponding cell types (Figure 1E and Table **S2**)  Supplemental Video 2  Click here for additional data file
Genes (243): TIMP2, TBX3, SYNPO2, S1PR3, OLFML3, FBLN1, IGFBP5, GGT5, CH25H, NUPR1, RBP1, EGR1, CCL26, MUSTN1, LAMA4, RRAD, ITGA8, PTGDS, CRIP1, GEM, MFGE8, MYC, COL1A2, NEXN, ABCC9, RCAN2, THBS1, CCL19, SSTR2, PDK4, CAV1, PMEPA1, TENT5A, VIM, DCN, STEAP4, FBXO32, GPX3, HSPB8, LGALS1, LUM, DLX5, TMEM176A, SDC2, COL6A1, SNAI2, TGFBI, TPM2, CAVIN3, CTHRC1, MT1A, EDNRB, FRZB, C11orf96, FILIP1, IGFBP2, THBS2, RASD1, TPPP3, IGFBP6, CCN1, SLC7A2, ISLR, FOXC2, CPM, CYP1B1, LURAP1L, PRELP, COL3A1, AXL, CALD1, IGFBP4, MYL9, TNC, MGLL, SPARCL1, LTBP4, MT1E, PLTP, CFD, CCDC102B, RND3, RGS16, PTP4A3, MMP2, LHFPL6, MXRA8, TPM1, PDGFRB, CTSK, SCX, CAMK2N1, FXYD1, ALDH1A1, LTBP1, HOPX, ANGPT2, GADD45B, DLC1, ACTA2, COL1A1, MT2A, ADIRF, TBX2, ATP1A2, CCL2, DST, VCAN, S100A6, PALLD, MFAP4, ZNF503, NRARP, NET1, PLPP3, PRRX1, HEYL, CXCL12, CASQ2, HSPB6, SOCS3, TIMP3, COL14A1, CNN1, COX7A1, MGP, GSN, PTN, MAFF, MAP3K7CL, NTRK2, PDLIM3, RGS5, KCNMB1, TAGLN, ITIH5, MCAM, NRGN, FXYD6, MSX1, FN1, A2M, AKAP12, EMILIN1, SFRP4, OGN, FSTL3, CCND1, NNMT, GUCY1A2, SCN7A, FOXC1, PLN, COL6A2, IGF1, CA4, OSR2, CRYAB, EPB41L2, C1R, SLC38A11, WFDC1, C7, CXCL14, CYGB, RAMP1, CCN2, ID3, SERPINF1, COXFA4L2, THY1, MT1M, SBSPON, ASPN, COL5A2, FILIP1L, ALKAL2, SPARC, MYH11, RAB31, CRISPLD2, IL6, COL4A2, APOD, SULF1, BGN, GPM6B, ADAMTS4, RERGL, ATF3, ID4, APOLD1, ADRA2A, SLIT3, NOTCH3, FHL2, CSRP2, TFPI, C1S, LMOD1, PCOLCE, SOD3, EFHD1, MYLK, CCL8, CDKN1C, HES5, CCDC80, PHLDA2, IGFBP7, ECM1, MAP1B, ELN, COL4A1, SNCG, SERPINE2, CPE, PPP1R14A, RARRES2, FHL1, GJA4, HGF, ECRG4, ADAMTS1, ACTG2, TCIM, KCNE4, PDE4C, CCDC3, SYNM, COL6A3, AEBP1, PLAC9, PHLDA1, DIO2, DKK3, TIMP1, PMP22, PGF, NR2F1, INHBA, PCP4, RORB

Column: ADVS-9-2105530-s003.xlsx-B_cells-Gene
Caption: highly expressed levels of signature genes in corresponding cell types (Figure 1E and Table **S2**)  Supplemental Video 2  Click here for additional data file
Genes (65): NCF1, HLA-DMA, AFF3, LTB, HLA-DQA1, OTUD1, SERPINB9, STAP1, CD24, CD37, LAPTM5, BASP1, JCHAIN, DAPP1, CD69, POLR1F, LGALS1, TCF4, POU2F2, CD27, BCL11A, PHACTR1, MZB1, BIRC3, DERL3, SMIM14, KLF2, HLA-DMB, IRF8, CD83, CXCR4, TNFSF9, CD79A, MS4A1, SPIB, TPD52, FCER2, IRF4, TAGAP, VPREB3, PLAC8, GAPT, CR1, PMAIP1, HLA-DPB1, CD52, FCGR2B, HLA-DRB1, HLA-DQB1, IER5, HLA-DPA1, CD74, CKS2, GPR183, AREG, UCP2, TNFRSF13B, LY86, CYBB, BANK1, CD70, HLA-DRA, CCR7, TNF, HLA-DQA2

Column: ADVS-9-2105530-s003.xlsx-Neutrophils-Gene
Caption: highly expressed levels of signature genes in corresponding cell types (Figure 1E and Table **S2**)  Supplemental Video 2  Click here for additional data file
Genes (176): FPR1, MAFF, S100A8, TKT, FCER1G, CCL3L1, DAPP1, SOD2, CXCL8, IL1B, CR1, C1orf162, CLEC7A, ICAM1, DSC2, SLC11A1, LILRA5, AIF1, VEGFA, RGS2, CD83, C5AR2, OSM, RNF144B, FFAR2, PHACTR1, FTL, IER3, FCGR1A, CCR1, NR4A3, CSF2RB, STX11, CD37, IL1RN, ISG15, IFIT1, LST1, FTH1, LRRC25, TXN, CCL4, HCK, REPS2, DDIT3, MPEG1, FCGR3B, FCGR3A, GPR65, CMTM2, MME, RBP7, TNFAIP6, PI3, LAPTM5, S100A6, TAGAP, NLRP3, PROK2, PLXNC1, LY96, PLAU, HMOX1, EGR3, LILRB2, GK, ITGAX, BCL2A1, CD14, SLC2A3, TLR4, CXCL16, VNN2, RNASE6, ANKRD22, RIPK2, CLEC4E, ADM, IL1R2, FGR, MXD1, BASP1, CCL4L2, OLR1, S100A12, HEBP2, FCGR2A, TNFSF13B, CCL20, HCAR3, ITGB2, JAML, RAB31, IL1A, LSP1, CLEC4A, CCL3, G0S2, HCAR2, SAMSN1, TNFAIP3, GLIPR1, SERPINB2, SPI1, SERPINA1, ANXA3, ALOX5AP, LCP2, H2AC6, FCN1, PLEK, LYZ, CREB5, EREG, NCF2, SLC16A3, VCAN, GAPT, NINJ1, P2RY13, S100A9, COXFA4L3, OGFRL1, APOBEC3A, IFIT2, PILRA, SOCS3, PLBD1, S100A4, NR4A2, ALPL, GBP1, PTPRE, ABCA1, MX1, RAB11FIP1, TYROBP, NFKBIA, MID1IP1, S100P, PTGS2, RSAD2, ZFP36L1, RBM47, PLAUR, TNFSF14, C5AR1, IFIT3, MCEMP1, LRG1, CFP, SERPINB1, TRIB1, IFI30, SLC15A3, NCF1, CXCL2, TNFAIP2, ADGRE2, IGSF6, MNDA, ETS2, TREM1, CCRL2, CTSS, FGL2, TYMP, CXCL1, EMP3, SNX10, COTL1, PPIF, CSTA, CXCR4, AQP9, B3GNT5

Column: ADVS-9-2105530-s003.xlsx-NK-Gene
Caption: highly expressed levels of signature genes in corresponding cell types (Figure 1E and Table **S2**)  Supplemental Video 2  Click here for additional data file
Genes (80): LIF, SIGLEC6, TYROBP, KRT86, CD38, TPSAB1, SAMSN1, IL18, PLAC8, CTSG, CD52, XCL1, NFKBIA, GZMK, HDC, IL32, KLRB1, AREG, NKG7, CLIC3, FGFBP2, STMN1, CCL4, KLRD1, DNAJB4, XCL2, TNFRSF18, CCL4L2, ZNF331, MS4A2, HSPA6, LAPTM5, SLC18A2, KLRC3, KRT81, HPGD, IFNG, S100A4, SPON2, KLRC2, KIT, RGS1, CD69, RGS13, CPA3, CCL5, UCP2, DUSP2, GZMB, HCST, IL33R, HOPX, CTSW, KLRF1, RGS2, GATA2, ALOX5AP, GPR65, TPSB2, ARL4C, CCL3, ZFAND2A, GZMH, FCER1G, HPGDS, PRF1, CD7, RUNX3, CD37, GNLY, GZMA, EMP3, CST7, VWA5A, KLF2, TPSD1, RHEX, KLRC1, TNFSF14, DOK2

Column: ADVS-9-2105530-s003.xlsx-Undefined-Gene
Caption: highly expressed levels of signature genes in corresponding cell types (Figure 1E and Table **S2**)  Supplemental Video 2  Click here for additional data file
Genes (204): STMN1, MNDA, UHRF1, BUB1B, CCNA2, CXCL16, CD163, GLIPR1, LY86, LSP1, PSAP, AURKA, CCL4L2, ASPM, CKAP2, CRIP1, ITGB2, DIAPH3, PMAIP1, PRC1, HMGB2, FCGR3A, CYBB, TK1, LILRB4, OLR1, CTSB, IL18, HLA-DMA, MS4A4A, DEPDC1, HLA-DMB, CDCA2, CD1C, CD1E, UCP2, DLGAP5, GRN, DNAJA4, MAFB, RAD51AP1, CENPW, CCNB1, SPP1, FGL2, NUSAP1, KIF15, LAPTM5, ASF1B, CCL3L1, CLSPN, TREM2, MYBL2, SERPINA1, CENPA, C3AR1, TYROBP, CKS2, HLA-DRB1, ANLN, CD68, IFI30, PKMYT1, CCL3, CD207, CTSZ, PCLAF, H1-5, MAD2L1, KIF20A, CDCA3, MS4A7, SHCBP1, CTSS, NPC2, LST1, CD74, PLAC8, RECQL, SGO1, C1orf162, RRM2, APOE, HLA-DRB5, C1QC, IL1B, HJURP, SPI1, RASSF4, ESCO2, RAB32, SIGLEC10, LGALS1, HMGB3, KIF14, RGS1, CENPU, KIF2C, GLA, LYZ, RNASE6, CTSD, MND1, EPB41L2, CCNB2, GTSE1, AIF1, TYMP, NEK2, PLEK, CKAP2L, TYMS, SPC25, TTK, CKS1B, CEP55, PKIB, HLA-DQA2, CAPG, FABP5, ZWINT, CENPE, UBE2C, MKI67, AKR1B1, CDT1, H2AZ1, HLA-DQB1, GPR183, KIF11, CHI3L1, CLEC4A, ADA2, OGFRL1, UBE2T, H4C3, HLA-DPA1, IGSF6, CENPF, KNL1, CDCA8, HLA-DPB1, FCGR2B, ALOX5AP, KPNA2, FAM111B, CDC20, HLA-DRA, PTTG1, XCL2, HMMR, CLEC7A, PRRG4, C1QB, CD86, KIF4A, KIFC1, VSIG4, PLD4, PBK, CSF1R, CALHM6, AURKB, GAPT, SGO2, H1-3, EMP3, FCER1G, C1QA, HLA-DQA1, KIF23, NUF2, TOP2A, TKT, TFEC, XCL1, FCER1A, MSR1, APOD, SMS, COTL1, CENPM, HMGA1, TNF, CDK1, PLK1, TPX2, HAVCR2, LAIR1, BUB1, MMP9, FCGR2A, IER5, FBP1, CDKN2A, SNX10, NCAPG, TROAP, BIRC5, MS4A6A, CDKN3, SLC8A1, CPVL, CHIT1

Column: ADVS-9-2105530-s001.xlsx-PRAD_all_sub_Tumor_cell_cluster-Gene
Caption: in all tumor cells across 14 patients (Figure 2D, and Figure S2B and Table **S3**)  Supplemental Video 3  Click here for additional data file
Genes (185): HBEGF, KRT15, RND3, SPARC, P4HB, NKX3-1, EGR1, TFCP2L1, AZGP1, TYROBP, DEFB1, S100A6, SORD, AQP3, DBI, ASS1, NCOA7, LTF, KRT16, DDIT4, CXCL17, IFI30, PLA2G2A, LGALS1, FLRT3, MT1F, LYPD3, ZNF761, C11orf96, ELF3, SPARCL1, NRARP, APOE, CLDN1, CLDN4, FCER1G, MT1M, IGFBP3, DCXR, ATP1B1, SNCG, CXCL8, LYZ, ATF3, CCN1, KRT19, TNFAIP2, AIF1, GREB1, KLK3, IDH1, ID1, GADD45A, CKB, CCL3L1, RARRES1, PHLDA2, ACSL3, DHRS7, AGR2, TRIM29, ZFP36L1, FTL, FTH1, KLF2, ZNF532, PERP, LAPTM5, CD52, HLA-DQA1, COXFA4L3, CCL4, KRT7, CCL14, PDLIM1, BCL2A1, PMEPA1, KLK2, RGS5, CCL3, WFDC2, GSTA1, IER2, SLPI, PDLIM5, FOXQ1, S100A2, HLA-DPA1, MGP, CXCL1, KLK4, DDIT3, A2M, APOC1, ERGIC1, IL1B, CP, ADIRF, FABP5, HLA-DRA, ACP3, CRABP2, IRX3, RAB11FIP1, MYC, SLC45A3, GALNT7, GABRP, SLC39A6, SPDEF, RAB3B, ALOX5AP, CFB, MT1H, LY6E, CDKN1C, CTSC, KRT14, SAA1, SCGB3A1, IER3, KRT5, TPD52, MUC20, DST, ALDH1A3, LXN, VWF, ZG16B, KRT17, KLF6, SFN, NCAPD3, KRT13, MUC1, GPRC5A, VEGFA, SLC44A4, RHOV, S100P, MMP7, LAMB3, ELAPOR1, VIM, DPP4, CD68, SDC1, SPP1, MT1X, C1QA, PLPP1, CREB3L4, CCL4L2, KLF5, RDH11, OLFM4, CPE, GDF15, ANXA2, MSMB, PIGR, CXCR4, MT2A, TNFAIP3, C19orf33, TMPRSS2, POTEM, MT1G, SCUBE2, G0S2, NPC2, NEFH, XBP1, LCN2, STEAP2, S100A9, IGFBP7, TACSTD2, LRRC26, TSPAN8, SLC2A3, CLU, RNASE1, SCGB1A1, MPZL2
